Paper: PMC6714834
Source: Rummagene, which extracts columns of genes from supplementary tables. Genes are given as human symbols even where the study used another organism, and not in the table's order.

Column: DATA_(1).xls-CONTROLS-Descriptive_characteristics
Caption: Supplemental Material, DATA_(1) - Laboratory Assessment of the Anticoagulant Activity of Apixaban in Patients With Nonvalvular Atrial Fibrillation  Click here for additional data file
Genes (12): BBS9 C12orf57 C2 C3 C4A C5 C6 C7 C9 ID1 PLAC8 SUPT20H
